Paper: PMC9407307 (part 1 of 2)
Source: Rummagene, which extracts columns of genes from supplementary tables. Genes are given as human symbols even where the study used another organism, and not in the table's order.

Column: pnas.2207009119.sd06.xlsx-Sheet1-Unnamed_1
Genes (193): SLC29A1, TNC, RASSF8, STIM1, TSPAN1, PGAM1, PDGFRL, TUBG1, CLK1, MAPK9, MAGEC1, ZNF7, TMED2, OVOL2, ZG16, UBXN8, RBM6, MAPKBP1, MMP16, KCNIP4, RNASE1, REN, MKLN1, RBPJ, SLC2A3, CCDC69, NFIA, MFAP1, WIPI2, SEC13, MAP4K2, CD2AP, PHF8, IGFBP5, MYOZ2, CYB5R1, KRT17, CHST15, SEMA3E, CASP5, ASTN1, MYOF, SULT2A1, CACNA1E, PLCH1, DLGAP4, ACTA2, FERMT2, TNFSF14, ZRSR2, SLC5A3, ZNF460, TMF1, GNLY, OCM2, DDX17, BAIAP2, RBM10, CDKN3, RPL7, COX10, ARIH1, PON2, HNRNPA3, AVL9, PEG10, PFKFB1, CD38, AKR7A2, TAF6, CRTAM, CETN3, DNM3, BPTF, SGCG, ZNF75D, MPZL2, MT1X, KRT16, ZCCHC24, NCAM2, AKAP6, TBC1D4, TRIM14, RPL21, PPY, PDYN, CBX7, HNRNPH1, APBA3, ITGB5, CTSB, RUNX1T1, BASP1, SKP2, SDCBP, SH3BP5, ZC3H4, H1-10, MYEF2, CELF2, ALDH1B1, S100A10, EXO1, FAM131A, ZSCAN9, STS, CALB2, NCR3, TARBP2, VPS11, KBTBD2, VDAC3, ZNF177, BAAT, SERTAD2, APOBEC2, RAB14, GHRH, BLM, RUNDC3A, SULT1B1, TESK2, KDM4B, ZSWIM8, RAD51B, FAM13C, SUMO4, PDE2A, INPP5J, SV2A, RARB, CTSZ, CAND1, C1D, IFIT5, IFNA5, ASB9, KTN1, EIF3A, SNW1, CFH, RPS27A, KLRB1, CBX1, RPS24, DKK1, SPTBN1, CDC42, AP4S1, RRM2, TMED3, HRC, TEC, CRELD1, RHOC, ZFP36L1, SORCS3, RFC1, IDH3B, DUSP4, WNT2B, TNFRSF10B, EEA1, DOK1, CD28, ETV6, PPP2CA, ZMYM2, FANCL, AMELY, FAM8A1, PGM1, MISP, AKR1B10, MYRIP, KLHL23, TLR3, CARD8, CDKN1B, NCOA6, CETN2, LRP3, GBE1, DNAH7, LILRA2, ZFC3H1, MCL1, GSTZ1, THUMPD1, PLCH2, P4HA1, BIRC5

Column: pnas.2207009119.sd06.xlsx-Sheet1-Unnamed_2
Genes (200): CABP5, AFMID, HDAC5, DNAJB13, ADIPOQ, CELF4, CCDC175, GLUL, CHCHD6, CCR1, EVI5, HEXA, FHL3, GRIP1, CCNL1, CYTH1, GML, GJB3, CTC1, ABHD16A, CYS1, HEXB, ERBB2, BAIAP3, LINGO1, ISCU, GAMT, ASH1L, EFHD2, DNAJC30, DUSP9, ACAD10, ACSL6, GPR34, AGRP, DENND4C, EMC9, CD248, BTBD2, HABP4, DNAJC18, FEZ2, DDX5, EYA2, KLHL42, DAPP1, FITM1, GIMAP6, ARHGAP18, BACE1, ARHGAP12, LUC7L3, ESRRB, L2HGDH, ABCB7, ASAH2, CENPF, ABHD10, SELENOH, L1CAM, ADD1, ASZ1, ELF1, KIF17, CNR2, AP4M1, KCNIP3, DSTYK, TMEM242, DNM3, CUL4A, C11orf52, ACSM2A, AHCYL2, ELOVL4, ASCC2, MAL, CTDP1, FIG4, LETMD1, CD84, CASQ2, GPR50, CDK16, DPAGT1, GALK2, IDH1, HSD17B8, CYP4A11, CIT, FCGR1A, CD163, F5, ACTN2, DDC, AIM2, IFT122, VWA7, LBR, LY6H, ERCC6L2, GNA14, IL12RB2, FXYD4, C1QTNF12, LHX9, EPHA1, CTDSP2, GSC, MCAM, CYP4F3, HLF, BPHL, DCXR, DIP2B, CHST12, IFT46, CLDN3, IMMP2L, HSPB3, ITIH3, LRP1B, MAN2C1, ADM, HSPB8, KIF13A, CDKAL1, BMP8B, LAPTM5, MAX, COX6B2, DCT, PLAAT1, KDELR1, KIAA0513, FOXO3, BLTP2, DBNDD2, ITGB3, HSD17B10, CNPY3, EPB41, CELF2, KCNJ2, JAK1, H1-8, KIF1A, HOMER2, MAN1B1, MBP, GABPA, CENPB, KCNJ15, B3GNT4, GRAMD2B, GRIK5, CDCA3, APOM, CEND1, BPIFB2, MAN2B2, DERL1, LTC4S, CKMT2, ANKRD46, ITGB3BP, CDH17, SMIM11, ACOT8, DDX47, CILK1, MBD6, HES6, DYRK3, CAMK2G, CYP7A1, ANKZF1, CLPTM1L, CRYGB, EXT1, FRG1, EGFL6, APOBR, KIF20A, FUCA2, HAUS2, CRYBA1, CYP1A1, LIPG, TPGS1, CXorf38, FGF2, ARL3, CENPH, GSPT2, DLL3, FZD2, LY6G6C, DEPDC1, INSL5

Column: pnas.2207009119.sd06.xlsx-Sheet1-Unnamed_3
Genes (200): CPSF4, SNX10, C5orf34, SOCS2, GALK1, AARS1, GFPT1, CEP295, SASS6, ZGRF1, AP2B1, PDIA5, RFC2, CEP72, PIM1, SMAP2, STAT3, ATP8B4, EIF2AK4, NPLOC4, GRK5, GNB4, EBP, BCL2L1, NFKB1, HNF1B, RAD54B, PXYLP1, PLCG2, DNAJC21, PA2G4, XPO7, C1orf198, USP44, ADAM19, LRR1, IFT122, SUV39H1, ASPHD2, CCND2, DEK, FAH, ANXA3, HUS1B, RIF1, CCDC150, CBX5, MRPL17, SMC2, MSRB1, BSPRY, MTHFD2, SCML1, ARHGAP19, EAF2, EME1, SLC15A4, INTS10, EIF5B, HLTF, SECTM1, POLR2D, NUF2, CCND3, RAD18, PFDN2, CA6, PHF7, CTPS1, RAD23A, ACSS2, ENDOD1, MAGED2, SEC13, MNAT1, AK4, ING2, AAAS, ARID3B, TIPRL, CXCL16, RHEBL1, CCNE2, FASTKD4, BTBD3, CDC25A, PPP5C, TOPBP1, HSPA4L, GK, QSOX2, MPHOSPH9, LAT2, JAK2, ZEB1, KIF2C, MID1, RFWD3, TUBB4B, CKAP5, ARHGAP11B, TBCE, XBP1, BEX5, DSCC1, PDE6D, ILF2, NEDD1, LRRC3, ENO2, CCNE1, IL1RAP, EPS8, NUP58, CYC1, POLD3, H3-5, CDK5RAP2, HBEGF, TBC1D22B, GRK2, SEC61A2, DNA2, ORC3, CTNNA1, ZBTB32, PRKCI, CDK6, SMC1A, TUBGCP3, SINHCAF, MAP3K8, PRMT5, PFKFB4, MSH6, ODF2, FSCN1, MAP3K20, GBE1, EIF4H, NUDCD1, GOT1, NCAPD3, IRAK2, COIL, AFG2A, REXO5, CBFB, BMAL2, METTL22, CHUK, POLA2, FEN1, C18orf54, NBN, CHEK2, ETV5, ECI1, ELAVL1, BTG3, SRA1, HNRNPH3, METTL5, CYTIP, RNASEH2A, AP1M1, POLR2K, PSMA5, NME7, POLR2H, TXLNA, HSPA14, BRI3BP, NFIL3, CCDC88A, PTPN3, RRBP1, DNAJC12, NELFE, FANCB, CCNA1, CHAF1B, SEMA3A, SRPK1, MAD2L1, YES1, TTC28, DESI2, REEP4, SEPHS1, CCNF, DHRS3, B3GALNT1, ADRM1, ITPRID2, PRR3, DHTKD1, GNPAT, FAM162A, GMNN

Column: pnas.2207009119.sd06.xlsx-Sheet1-Unnamed_4
Genes (200): IRAK1BP1, SPAG5, TMEM120A, MELK, AMMECR1, FGR, ATP8B2, RBM44, GNA11, E2F3, TNFSF9, SH2D3C, FAM177A1, FAH, APOO, BTG3, NUBP2, SPATS2, FAXC, SLC66A3, NCALD, CARNMT1, PDCD1, TUBE1, GUSB, DEF6, ITPK1, PIWIL2, DHRS7, PFN1, GSR, RABIF, MND1, VDAC3, AIFM1, DCP1B, KIAA1191, C15orf40, PRDX2, ZNF697, ABCB9, ERN1, MARK1, MAD1L1, RDH11, PMVK, TNNI3, SNRPC, UBE2V1, SNX9, SSR1, H2AX, DHRS1, PIH1D1, LSM2, PAK6, RNH1, PDIK1L, G6PD, ACTN4, CYB561, MRPL18, OSBPL9, CD80, ABR, NUP93, LIN37, DOLK, LRP8, TATDN1, ZBTB42, TMEM62, CA13, TCF19, TMOD3, DAPK2, CPT2, HAUS3, MSRB1, B4GALT5, FURIN, CX3CR1, CCDC92, NMRAL1, FDXR, RNF216, TMEM106A, GEMIN2, ARSB, GALNT14, TG, NUS1, MUC1, HSD11B1, PPIA, ZIK1, S100A5, DUSP14, PLD2, GAS2L1, CBX5, NGLY1, TENT2, BAIAP3, PAXIP1, TNFRSF21, SEPTIN10, ADPRH, ACSBG1, CENPS, GINS2, ESM1, PDCD6IP, NSMCE2, NFATC1, FCER1G, NEIL3, NUDT7, COQ3, NINJ2, ATP1A2, CYP11A1, ZFP91, UBXN8, RFC5, GARS1, PMCH, ZFP41, IL1R1, CERCAM, EFHD2, POGK, GFPT1, TTC39C, COX6B1, POLD3, OIP5, CENPN, IL2RA, DZANK1, BRIP1, HMCES, ARPC1B, HSF4, GP5, NUP37, PPP1R18, FAM81A, LDHA, SLC9B2, XRCC6, GNA15, ADAM8, TUBB3, POLR2K, ACOT9, PRKX, CREB3L1, ARID3A, SF3B5, FAM20A, FAAP24, SUN1, ST14, NFIL3, LSS, TXNDC9, UQCRFS1, GLMP, RUMY1, DNA2, CPD, UXT, ERBB3, LSP1, IRF4, CCL4, ZCCHC3, OSTC, RAB5IF, COXFA4, SERPINI1, C11orf16, PTPN12, MAFG, CPTP, CARHSP1, CRMP1, NELFE, GHDC, XK, SPC24, LMAN2, MDGA2, NUDT15, CTSB, PCDHGC4, DDT, SH3RF1, SEC24D

Column: pnas.2207009119.sd06.xlsx-Sheet1-Unnamed_5
Genes (172): CDK2AP1, MYBL2, KIF22, DUSP4, CEP295NL, PHPT1, PPIL1, PIP5K1B, MIXL1, SYT13, INO80B, PPP2R5D, MRPL39, ADAMTS16, TMEM59L, PLEKHG5, CSDC2, RNF126, NINJ2, PTGIR, IDH2, GPC6, CAV2, TLCD3A, DLGAP5, TACC3, SLC27A4, KIF2C, CORO6, GOLM2, MSRB2, AMOTL1, SLC26A11, BEND6, NUCB2, JAM2, RAB3A, CTXN1, ABCA12, ZMYND11, LRRC27, NUDT16L1, DIP2C, NCAPH2, NPM1, STAU2, VEGFB, CSNK1E, NR1I2, RARA, FBXL19, GAMT, CLDN5, CROCC, SOX30, LMO1, GFRA4, LONRF1, SOCS5, PTGR1, ROR1, SMTN, ACBD4, MGAT4B, BAHCC1, NEU1, PRELID2, MRAP, RNF168, SCARF2, PTPRU, DNAJB13, FRMD3, MAPK15, NDUFB10, FBXL7, EIF4B, RNF169, ADAMTSL5, LMNB2, CDCA3, PMF1, CCNB2, ADGRA2, EVC2, SLC35F1, MCM10, MYLK3, TTL, PMVK, AK3, SLX4, REEP3, GCGR, CERK, GPT, STIMATE, NCAPD2, NACA, BFSP2, ST6GALNAC6, SEMA3C, LSM14B, SPATS2, MAGEL2, CD79A, TMEM201, CCNF, CDC25B, PPP1R13L, NCOR2, GPR173, METRN, TSSC4, TIMM50, FARP1, MLPH, CDC42EP5, REXO1, RYK, SSBP4, CDCA8, TRABD, PRSS12, C2CD2L, INSIG1, MAZ, MEGF11, SH2B3, LRP5, CTRC, RACGAP1, RPS8, SACK1D, TACC1, PHB2, CRIP2, ROGDI, MGP, GLT1D1, PIK3R2, STARD4, XXYLT1, KRT16, EDIL3, LRRN4CL, NCKAP5L, OSBPL6, HSP90AA1, AQP4, PCYT2, MAPK8IP1, RCN3, CIZ1, TNS2, CTDNEP1, SAG, STOML3, ZG16, TOM1L2, MYH7, BRPF1, POLR3D, SPECC1, TMED2, CKAP2L, PLEKHG2, PRC1, ZC3H4, NEK2, RHOJ, VCL

Column: pnas.2207009119.sd06.xlsx-Sheet1-Unnamed_6
Genes (181): BCL3, CTSB, UBN1, SHKBP1, ADAMTSL4, SESTD1, VASP, IGSF6, SLCO3A1, H2BC4, RUFY2, S100A11, CCNT1, DUSP3, SPI1, RPS27, PAQR9, CREB5, SSX5, NFIA, VPS9D1, SNX18, SLPI, GNG5, RBPJ, SMARCD3, GPCPD1, IER5L, RHOU, LYN, PKN2, EFHD2, ATG16L2, RAB31, RAB5B, DSE, LRRFIP1, CHD1, SLC16A6, WTAP, LMNB1, ZEB2, SERPINB1, CFL1, RASGRP4, JAK2, SLC22A4, ANKRD13D, DICER1, PLEKHM1, PRPF38B, RELT, JOSD2, S100A8, FLVCR2, UBE2R2, RPL41, CYP1B1, LRRFIP2, IPMK, TRIM8, STK3, NAIP, TLR5, ITPRIPL2, CFLAR, SESN2, GTSE1, ZYX, TFE3, STYK1, KLF7, RFX2, CIMAP1B, ERP44, FCER1G, LIMS3, PDLIM7, SBNO2, NATD1, LILRA5, SLC8A1, CRISP3, TMEM127, GPR84, SH3BGRL3, VANGL1, CLCA2, RNF19B, TLR6, FGD4, NPL, LILRB1, GLUL, C6orf62, H1-6, DAPP1, SORT1, AFF1, TMEM106A, ITCH, GPATCH2L, DCUN1D1, USP4, KCNJ2, CREBRF, RNPC3, ZNF148, WDFY2, RAB27A, LAPTM5, S100A9, TUBB2A, MAFG, ZFP36, MAP3K20, ASAP1, UPP1, ATP2B4, ZBED6, SDHAF4, ATF7IP, CERT1, IGF2BP2, OSTF1, GLIPR2, ST3GAL2, AP5B1, GSR, VAMP3, S100A4, RAB32, STXBP2, TMEM119, PLBD1, MAPK3, SERPINA1, GATAD2B, TRIM23, RNF115, KLF10, PSENEN, LILRB2, ADAP1, GAS7, ARL4A, ABCA1, CPEB4, GCNT7, P2RX7, FPR1, PLPPR2, ABCA2, BMP2K, CASP5, VCAM1, MED13L, UBE2D1, YPEL4, CYSTM1, RXRA, STOX2, LITAF, PTK2B, PGM5, ELANE, FANCL, SFRP2, CMIP, GDE1, ETV6, AGTPBP1, EGR1, ARL11, DMPK, GDAP2, CHP1, RCAN2, RAB1B, AOAH, TNFRSF1A

Column: pnas.2207009119.sd06.xlsx-Sheet1-Unnamed_7
Genes (200): TP63, PCNX3, SH3RF1, DAB2, CC2D1A, MMP19, CRYZ, ADCY7, EVI5, PALD1, MCEE, ASPRV1, ZNF689, CYP51A1, IP6K1, IFT46, DGLUCY, PHF13, ACO2, PLXNB3, CTSA, QTGAL, NDUFA10, ANKH, RALBP1, DHCR24, C6orf89, APOC4, SEPTIN8, GRN, PGP, ERGIC3, CEACAM21, CD164, TBL1X, HPGDS, IFI30, TMEM14C, MVK, FRMD4B, ADARB2, ENPP1, FIS1, MKNK2, STS, SLC25A39, UBALD2, SMIM11, CDC20, C6orf62, SCAMP1, GSC, PAM, MAU2, COMMD4, SMARCAD1, CBS, CMIP, HMGCS1, PTS, VRK1, MAPK11, JARID2, RNF38, CD300C, VDAC1, CXCR4, SYT9, SYF2, POLR1C, INSR, MYOF, NDUFA13, TMEM141, SLC44A3, TFEB, CHDH, CYP4F3, N4BP2L1, ACO1, TAX1BP3, TAF4, TGM2, TMEM242, BPGM, MRPL42, MRPL23, C8G, RUFY3, ZNF277, GAPDHS, YEATS4, DDX3X, MFAP1, CDK16, KRT7, ABTB1, UBXN1, PNPLA6, MRPL36, PRDX6, CPA1, BMP5, GALNT2, LZTR1, FHIP2A, SELP, RDM1, TMEM186, HOMER1, RPL34, GAB3, MANBA, ELOVL6, ABCB7, ARHGAP45, CCNI, GOLM1, HAUS8, B3GNT8, SNAP23, SLC38A5, FCAMR, MBP, ZC3H11A, HIVEP2, SPSB2, P2RY12, RAC1, CCNQ, NSMCE2, HEBP1, CD300LD, KCNK4, KLHL9, G6PC1, GNPDA1, RAD1, PEPD, PDLIM1, LTBP3, LDLRAP1, WASHC2A, CHCHD7, LAMTOR3, DTNBP1, GCNT1, CARHSP1, FUOM, ERBIN, ARRB1, PARVG, TFB2M, ACAT1, EEPD1, TRPT1, TGFBR1, IL6ST, ANKRD10, SCML2, TNRC6B, HELZ, TPRA1, UBE2B, CEP250, IQGAP1, TF, ADAM15, STARD4, CAPN15, NSMF, STXBP2, PNRC1, RASSF5, MACROD1, UBL4B, PTMS, ATRAID, BUB1, NQO2, TFAP2A, PIAS3, ASF1B, CSF3R, CIITA, TPK1, IL6R, EIF3F, RAB28, SNX14, P2RX4, EPS15, SIRT3, SSBP4, PTPRA, CIDEB, RPS3, ARPC1A, GALC, CD22

Column: pnas.2207009119.sd06.xlsx-Sheet1-Unnamed_8
Genes (190): TTN, RALGPS2, POLI, UPP1, PLAC8, C1orf162, ZFYVE9, LAIR1, BCL2, GCDH, RPGR, EXPH5, ELK4, ZNF229, LTBP3, NOG, HSF2, PLPP6, ZMYND8, FBP1, TNFRSF10D, MAN1C1, CHD2, ACACB, AK5, MAML2, XKRX, ZNF638, KPNA5, ACVR1C, ABCC2, TCEA3, CCDC88A, BRD10, RECK, TRMT11, SETMAR, EDAR, LEMD2, CFAP70, ZNF107, ARHGAP32, PLXDC1, LINS1, OLFM2, MINDY1, SPG11, SMARCA1, CEP95, CFAP44, NRF1, ERCC6L2, SNRPN, PITPNM2, WWC2, RPS20, YJU2B, PHKA2, RPL5, DDX60, C12orf42, ACAD11, CPSF6, METTL22, EFCAB13, DHRS3, NCK2, ERMN, NR3C2, RIMKLB, AFG2A, PEX3, NOL4L, ZDHHC17, APBA2, PDK1, RNF216, RPL9, SLC25A37, CD69, TGFBR2, PECAM1, ZNF331, ALMS1, WDPCP, IFT122, ZNF337, TIMD4, FHIP1B, APBB1, CHMP7, DIP2B, FAM117B, ICE2, ADGRL1, CENPV, FHIT, MCMDC2, SARAF, TPCN1, SBDS, MAGOHB, CCDC57, ITPKB, PTK2, PXYLP1, DNAJB13, PBX2, WNT7A, ZCWPW1, NDRG2, TMEM131L, CAMK1D, ZNF157, SIN3B, CHTOP, VWA8, TPH1, RASA2, SGTB, UBR3, IFIT1, GAL3ST4, SCML1, RASGRP2, GGT7, MAGEE1, WDR27, CNKSR2, DGKD, BEX5, SUPT3H, RGS10, TPM2, MPP7, SIAH3, TOP1MT, ETS1, TMEM220, CASP10, RPS3A, SLC4A5, SLC8B1, USP44, ATP1A1, ZNF626, IPCEF1, SF1, PCED1A, SLC38A6, RPL35A, DCAF16, ENGASE, BACH2, LETMD1, ADAMTS17, LDLRAP1, SON, MBNL1, TRAPPC14, CCDC180, ZNF573, STAT4, CHML, UBE3D, NUP160, TOM1L2, FOXO1, PFN2, FLACC1, ATP11C, DHX58, SPPL2B, PLCL1, ING5, DDX31, ZNF682, EPHA1, NFKBIZ, HNRNPDL, ZNF540, EPHX2, TMCO6, SMARCA2, SNRPA1, PIAS1, PHC3, CCNH, GPRASP1, PNRC1

Column: pnas.2207009119.sd06.xlsx-Sheet1-Unnamed_9
Genes (197): XPO5, POMP, MTCH2, AP1M1, TRIB3, DPY30, QTMAN, FUT8, ADRM1, TRAPPC1, TMEM135, PREB, H4C6, TFRC, RECQL4, SQOR, YIF1B, TIPIN, MAPKAPK3, GALNT3, PXMP2, SLC25A44, H1-5, PDXDC1, RTKN, TBC1D10B, DCTN2, PCBD1, RNF19B, H3C12, COX8A, ICAM1, SLC35A2, CLTA, RHEB, ERG28, YIPF1, CD2, TM7SF3, NFKBIB, CENPM, ARHGAP19, WSB2, MED20, MRPL27, WARS1, WEE1, RBM47, JAK2, PSMD1, TNFRSF11A, CDCA3, NDUFC2, ELL2, CD63, ARPC2, EMC9, WDR76, CTPS1, TMEM14C, FBXO5, C4orf33, RELB, UBA2, LRR1, RCBTB2, SYTL3, BOLA3, KIF24, DUSP10, CD79B, RNASEK, ADAM9, H4C13, ZGRF1, CNTROB, DPP3, LPCAT3, EME1, MSH6, EAF2, TNFAIP1, STK39, ERAL1, KDSR, TDRKH, TRAIP, KCNAB2, CD68, SMCO4, HAUS4, SMC2, DESI2, F2R, RPN1, BCL2L1, PSMC3, HNRNPUL2, SYT11, RNF181, SIPA1L1, GALE, VKORC1L1, MRPL37, PKMYT1, RTTN, EBP, IL1R2, SDC4, PRICKLE3, SIAH2, DCTPP1, SCAMP3, E2F8, FRMD4B, FASN, CHP1, SLFN11, LACTB, POLD1, DMC1, NME7, SUSD6, KIF4A, JPT1, HUS1B, CYB5R3, IFI27L2, PIH1D1, UNG, TPGS2, RFC5, FARSA, RRM2, ODF2, TACC1, GAB2, DCAF7, SLC15A4, TUBB6, PFKFB4, SREBF2, NUP205, ZFP64, FAH, HIP1, GLB1, SECTM1, LRRC42, RNPEP, NUP153, PRR5L, IFI27L1, NABP2, TUBA1C, NARF, ZG16B, EZR, STXBP2, MVD, PSMG1, RHOC, CDK5RAP2, COPG1, NUF2, RAD54B, TXN, SLC31A1, ZBTB32, SEC23A, KIF18B, LIMK1, AK4, CHKA, VLDLR, TOPBP1, PRKAG1, SPIRE1, NDUFB4, PHGDH, TJP2, E2F7, ATP13A3, H2AC21, MRPL16, MAGED1, GOT1, CHUK, CPOX, SETD7, MYO1G, PCGF1, SNRPD1, GARS1, SEC61A2, PGM1, NQO1

Column: pnas.2207009119.sd06.xlsx-Sheet1-Unnamed_10
Genes (195): TMEM231, QTMAN, KLF4, KDM1B, RUFY1, UVRAG, VPS13C, CRBN, ANO9, TRAPPC9, RNF216, PI4K2A, CD1D, CELF1, CCDC93, MAPRE2, GGA1, IFI44, MX2, GNA13, FAM81A, IL7, RBMS1, PCYOX1L, FCRLA, SORL1, RIPOR1, BTG1, TBC1D5, PTPN12, IFNGR1, AP1G2, CD72, PARVG, GIT2, FLNB, PDLIM2, MNDA, LAT2, DZIP3, C7orf57, ERICH3, ZC3HAV1, HEATR5B, TASOR, PTPN6, ARL10, ZDHHC2, TRIM22, SERTAD2, C11orf21, EIF4G3, SNTB1, GFOD2, CEP135, R3HDM4, LPGAT1, CLASRP, GSAP, IFNGR2, VHL, LARS1, STXBP5, SLC38A11, CASD1, PTP4A2, CHN2, FMO1, TAF7, ACTB, STIM2, JADE2, EPB41, ID3, LYSMD2, PLEKHG7, WRNIP1, CNNM4, TSC22D3, ELK4, DDX39B, ZBTB7B, WWP2, PRKACB, KHDRBS2, MYO1E, VPS41, DCLK2, SIDT2, RNF144B, LRRC56, SEMA4F, MOB3B, PFDN5, PTPRCAP, CD1C, SIK3, TBC1D10A, GABBR1, TVP23A, EGLN2, LRRC37B, DEAF1, AKAP13, CCR6, BACH2, LMBR1L, ERICH1, SATB1, DOP1B, PLEKHG1, INTS2, LTB, DTX4, TOM1, ZNF610, TRMT2B, SETDB1, CNPY3, MEPCE, RABEP1, IFI16, ST3GAL3, RNF43, TFEB, MANBA, BRAF, SF1, SERPINA7, MIDEAS, ZNF28, CIAO2A, RAB11FIP1, ATPAF2, CD81, CEP126, ABCG1, CCNY, ARMH3, MAX, STAT5A, MARCHF1, RASGRP2, ZBED2, PTBP3, CR2, SPECC1L, CRYBG1, BLOC1S2, ZFYVE27, TERF2, RYK, DENND11, HERC4, ZSCAN18, BBX, SDCBP, B4GALT5, DDR1, RNF130, HCK, DMD, BBS10, CDK5R1, TMEM164, IL4R, GRB2, CD79B, NPC1, RAB8B, SLC6A6, NUDCD3, RCSD1, MEF2A, ARHGAP24, COLGALT1, NUMA1, WDR77, NEIL1, IRS2, CHD7, KLF16, MAP3K12, ATRNL1, USF1, PLEKHF2, ITGAM, MED15, AMFR, PARP14, EPG5, DHRS9, HOMER1, MADD, FCHSD2

Column: pnas.2207009119.sd06.xlsx-Sheet1-Unnamed_11
Genes (178): RSL1D1, NELFE, SLC31A1, HDLBP, ANO3, CDCA3, MSMO1, TIMP4, SLC2A5, GYS1, SHC3, RACGAP1, LDLR, TBL2, TLCD3A, SPIRE1, MRAP, PPARGC1A, BRI3BP, NDUFB10, TACC1, MCM10, FAM174B, CNTFR, TMED2, SLC6A17, NDRG2, ZDHHC2, REEP3, NR1I2, ERGIC1, MAPK8IP1, NET1, LDLRAD3, DCBLD2, FRMD3, TXNDC5, RPL31, SACK1D, HMGB3, CHAF1B, CENPA, PGP, TUBG2, USP6NL, DHPS, ANLN, DLGAP5, TPX2, LRRN4CL, FJX1, NACC1, XXYLT1, DNM1, MYL9, TXNRD3, PMF1, R3HCC1, ARHGAP19, RLBP1, TSPAN12, NEK10, SLC25A10, AURKB, CTXN1, FARP1, EBPL, CMTM5, CCNE1, HK1, ALDH1L2, OSBPL6, ST3GAL1, SMTNL2, LMF1, RENBP, CDC42EP5, PGM2, NUDT16L1, CDHR2, SF3A2, CCN1, KREMEN1, CDR2, TAMALIN, KIF18B, NACA, FAM3B, TMEM201, GPD1, CRIP2, TET1, GTF2E2, PKP2, RNF144A, MLPH, PRKAG1, EEFSEC, NCAPH, ROGDI, VCL, H2AZ1, PRSS12, AIMP2, RPS6KA2, STARD4, PGF, CDK1, AK4, CSNK1E, TMPO, APOLD1, PIP5K1B, PACSIN2, MBOAT1, PRELID2, KPNB1, PPIL1, PHB2, SOX5, TOM1L2, PFDN1, TOMM6, RPL37, IDH2, PRR11, CKAP5, CDCA7, BCAS1, CALU, DHCR24, PERP, NDUFC2, SHCBP1, FADS1, CYP20A1, INSIG1, FRZB, SLC27A4, FKBP2, GPT, ACVRL1, MKI67, DHCR7, DUSP4, GET1, LMNB1, RPL38, MYBL2, SC5D, KIF2C, ABCA12, PHF2, BEND6, TECR, MYL6B, CKAP2L, CDK2AP1, ARSG, MVK, FOXK2, ELOVL6, CRLF1, TIMM50, FUCA1, ALYREF, TYRO3, NEK2, LSM14B, NCKAP5L, PCBP4, DBF4, RNF26, CLYBL, E2F1, SYDE1, STAC2, STAU2

Column: pnas.2207009119.sd06.xlsx-Sheet1-Unnamed_12
Genes (199): JARID2, VCAN, BPHL, IL5RA, MAN2B1, CCL22, ANGPTL2, CD14, DNAJB4, DNAJC4, VTI1A, SNX5, VCAM1, CTSB, SERPINB4, PARP1, GNA12, NXPH2, NAV1, ZSCAN21, CD44, PPFIA4, VEGFA, LXN, B4GALT6, ETS2, CDH9, ARHGAP9, GNPTAB, APOE, HSPA1A, ADAMTS1, SH3GL1, FZD4, RAB3IL1, NUDT5, EVI5, FH, APOC2, ID3, IL1RAP, NME1, USP25, DNTT, ATOX1, CTSD, NCKAP1L, FCER2, DAP, PIMREG, STAB1, ANKRD28, PIP4K2A, MESP2, TP53INP2, SERAC1, CD300C, ACSM2A, PRKCD, CRYL1, LMNA, PLXND1, C1QTNF12, MFAP4, SPART, MMP12, DPP7, MUSK, UBE2K, SFT2D1, F10, KLHL21, IL1B, NNT, TMEM165, ROGDI, EXOSC4, APOA5, ERGIC1, EMP1, ZNF277, BDNF, ACP5, TNFRSF4, HMOX1, IL4I1, RTTN, STK3, IL13RA1, UTY, CP, SOX4, ABCC1, SGPP1, CDCP1, TSEN15, COX5A, PTAFR, HSD17B4, VPREB3, HEBP1, TMEM37, IDH3A, PDGFRB, KDELR1, FZD1, SLPI, PTPRS, HLA-DQA1, GCAT, YJU2B, CEBPA, RABEP1, SHH, TMEM11, TMEM176B, CLEC4A, CFP, CDH11, ENO3, TOP3B, ADAMDEC1, ACOX1, GSTM5, IER3, HOXA1, SETD4, HBG2, TYROBP, AFF4, LUC7L, S100A4, BIRC3, MRC1, IFI27, ASAP1, CCR9, CD93, GALNT1, CNTRL, SLC44A1, C5AR1, CTSV, ZMAT3, ZNF239, NECAP1, IL18, METTL3, FLT3, H6PD, FGR, MYL11, QRSL1, PRDM1, CALCB, ZFP37, RTN1, ASH2L, NFS1, JKAMP, FASLG, GAB1, CCDC28B, TMEM205, PRNP, ANXA5, EREG, NSF, COMTD1, SMAD5, DBP, SYNGR1, EFNB2, STARD3, IRAG1, ADGRG3, TRIO, KLF7, COX6A2, KRT34, MID1, UBA5, EML5, UFD1, PATJ, UBE2L3, TPM2, C3AR1, PLBD1, NCF4, RGL1, NDRG4, SPRYD4, ANKRD10, TMEM45A, RAMP1, HP, ASPRV1, CLCC1

Column: pnas.2207009119.sd06.xlsx-Sheet1-Unnamed_13
Genes (199): DNMT1, VDAC2, EHHADH, FAIM2, MYCL, FKBP5, ARPC5L, CAMKK2, ASAP1, DIAPH1, AGPAT1, TERF2, SUFU, NPIPA1, CDKN1A, CHRAC1, CAMK1G, MAN1C1, GDI2, TAPT1, BDH1, SLC16A9, RUNX3, FXYD2, RYR1, RAB8A, ABL2, RPRD1A, IRF5, MAD2L2, RABGAP1L, GABPB1, RBMS2, PHLDA2, EOLA1, NLRC5, TEX36, CYP2S1, WDFY4, GPAT3, KATNAL1, RPS27L, CD1B, INTS3, TTC9C, RPTN, TRIP10, APOO, TUBA4A, TRIM28, CD1A, RRP36, OLA1, FAM168B, CLEC7A, RASSF4, FSCN1, MEGF8, ZNF641, CYTIP, MRTFA, GGT5, BBOF1, ECHS1, STARD7, BLOC1S6, LTV1, CD1E, U2AF1L4, ERICH1, TNFAIP8, PRMT2IP, SH3BP4, HEXIM1, FNBP1, SLC9A5, COMTD1, LRP8, ARHGAP31, H3C6, PRRC2A, PTGER4, TPM3, GPBP1L1, GTPBP8, ZNF532, PMM1, PLD4, NUB1, MTCL1, CNPPD1, DNAJC11, IMPDH2, POP1, DORIP1, MAP3K13, NME4, FZD1, PALD1, TNFRSF4, SHCBP1, GANC, MRPS5, CREBL2, PPA1, ZNF598, H2BC9, MVB12B, NDUFV2, SYNGR3, ZFP3, ATP5F1B, H2BC10, CDH2, TDRD7, GPX2, STARD10, FMNL3, MPZL3, PRPS1, UQCRFS1, INS, ZCWPW2, PLPPR2, RIOX2, RAP1GAP, DDA1, APBA3, SUB1, AP1G2, USP53, FGL2, IL1RAP, EYA3, CTTN, RNF126, FHOD1, RAB7A, NOPCHAP1, ENTREP1, TSPAN33, FHL2, GNE, CYREN, SCARF1, VPS35L, ISYNA1, LMNB1, PSTPIP2, NDUFA12, SLC2A4RG, PON2, ACOT11, GDI1, DOCK1, KIAA1671, UQCR10, MAN2A2, ZC3HC1, ZBTB46, CFLAR, HSPBAP1, GPR68, CASP2, RBM10, CDR2L, SEMA7A, PTMS, GPD1L, IMP4, RFTN1, CCL17, HLA-DMB, HELZ2, GNG7, R3HDM1, SLC2A4, NCOR2, ZMIZ2, LGALS1, EIF3D, IL2RG, TNF, DUSP5, CSF2RA, NAGPA, CSF2RB, HOMER2, CMPK2, TRIB3, FLOT2, CLSTN1, HCFC1, DUSP22, HLX, FA2H, CACYBP, ZER1, TREML2

Column: pnas.2207009119.sd06.xlsx-Sheet1-Unnamed_14
Genes (197): TMF1, TOB1, XYLT1, PCNA, SNRPA1, ACRV1, HINFP, ARHGEF7, BAAT, NDUFS2, SYMPK, SLC7A7, MED8, P2RY14, SCCPDH, RPL14, PIP4K2B, EIF4B, NCAPD2, ASTN1, MED12, H2AZ1, FAM169A, WDR1, PIK3CG, PRCP, CCR1, MEGF9, RXRA, ANP32A, SLC35D1, CD33, CCT3, GNPDA1, BLVRA, PRDX2, CD163, COMT, ALDH1A1, ATP2B1, PPIC, SH3BGRL, SNU13, LTA4H, PPRC1, ATP5MC1, DNAJC16, RNF4, SCGB1A1, DPYD, CPVL, ADORA3, VAV1, FEN1, MPPE1, MPP1, NCAN, HLA-DMB, TNR, DIAPH1, ALDH1B1, MTHFR, EIF4EBP1, DDX28, KAT2A, CD14, ENC1, RLIG1, BLOC1S1, GBX2, KCNAB2, FAU, TES, LY6G6D, GCHFR, SEC14L1, NUCLEOLIN, CCR5, RPS6KA2, GTF3C2, PDCD4, GPX3, MTCL2, GRHPR, EIF3K, NCF4, SORL1, CBX5, GGA3, PPP1R26, CHML, ERG, PECAM1, ADIPOR2, TAF6, NDUFV1, MDC1, TTC3, TDRD3, METAP1, ST3GAL5, GART, SDC3, RASSF8, ANKRD26, KRT12, EIF3H, CTDSPL, CYB561D2, EIF2B5, AP2A2, GLB1, ADH1A, MED22, ZNF473, ACTA2, CD1C, LRP1, FASTK, TASOR, KYAT1, SELENOP, HSDL2, FAM8A1, ITGA3, ARHGAP4, HLA-E, NASP, VPS52, PCCB, SF3A3, AHCY, TRIB2, SLC7A8, RPS6KA1, LTB, BLTP2, VAMP8, PHF8, DNASE2, RNF10, MISP, KXD1, HNRNPA1, UQCRC2, ZWINT, PFDN5, POLR2H, COL15A1, APRT, ANKRD17, PHGDH, MYO7A, PBX3, SACS, LRP3, TARDBP, CD1E, SLC1A4, SGMS1, S100A4, SH3GL1, USF2, WDFY3, AHCYL2, DNAJC9, LMTK2, LILRA2, CSTF1, CDK5, UBA7, POGZ, VGLL4, TRAPPC8, SLC38A10, AASDHPPT, VASH1, PLCG2, DDX39A, INPP5D, COIL, APOC1, CD1B, PSTPIP1, FADS1, MCM3AP, C3AR1, ALDH5A1, ABCC5, LSP1, UTP14C, TXNIP, ISG20L2, ZBTB1, CD1D, PIP4K2A, TBC1D2B
